Paper: PMC10265985 (part 11 of 28)
Gene lists read by software from the paper's tables and supplementary files (Rummagene). Names were converted to human gene symbols, whatever the organism studied; row order is not kept.

Column: pnas.2300052120.sd11.xlsx-Interneuron-GeneId
Caption: Dataset S11 (XLSX)  Click here for additional data file
Genes (408): COX7C, NR3C2, BEX3, SEC62, YJU2B, GRIA4, RPS11, DOP1A, GTF2IRD1, RPL8, RAPH1, WSB1, RPL21, RPL23, ATP6V0A1, SEPTIN4, MAGI2, VPS28, BRK1, SIPA1L3, KCNIP4, DRC11, TMA7, PRKN, RPS27A, RPL28, ANKRD11, TMSB4X, RPL9, MTMR4, FNIP1, HINT1, ATP5MC2, PTMA, MYO16, RPS13, RPL39, ATP5PF, GOLGA8B, RPS3A, DDX5, BEX4, MAK, SEZ6L2, FASTKD1, GPX4, SORCS1, RPL23A, KDM4B, PDIA3, RPL15, UBE3A, PLEKHO1, RPS6KA3, SYN3, CACNA2D3, MEGF10, LONRF3, TCEAL7, ENO2, KLC1, ERCC6L2, NDUFC2, PLEKHH2, RPL19, SPSB3, CRYM, EEF1G, TMEM63C, ZBTB20, INPP4B, RPS15, GOLGA8A, ANKHD1, TUBB3, CRPPA, PTPRT, ARGLU1, ELAVL3, AOPEP, ATP5F1E, PTMS, SRP14, RPL10A, PLCG2, COXFA4, GABARAPL2, GRID1, PKIB, RPL13, TSPAN7, PGP, RPL6, CHCHD2, CCNI, STMN3, ZRANB2, PGK1, RPL5, SESN3, TCF25, RSRP1, RPS9, EIF1B, TPT1, HSPE1, CDC37, KHDC1, RPL24, LAMB1, SOD1, TPI1, DIPK1A, SHANK2, PDE10A, DTD1, RPL7A, MRTFA, PKM, CALM3, CDC42, EIF1, TSTD3P, RPL12, SKP1, GRM3, SARAF, FAM50A, ARPP19, GABRD, LSAMP, SRSF7, ERLEC1, HOOK2, SERBP1, STXBP5L, CHGB, AFF3, RPL29, RPL17, C18orf32, SRSF5, NBEA, SPOCK1, FRMD4A, DSCAML1, NDUFA1, CNTNAP5, GALNTL6, TRPC5, ATP5MK, GPCPD1, RPL37A, AGBL4, GNAS, NDUFC1, ADAM12, RAB14, SLC12A5, FLRT2, HSPA8, FILIP1L, CCDC85B, GAPDH, EID1, NDUFV1, ZNF91, SCGN, RPL30, GRID2, CRLF3, UQCR10, SEPTIN7, GOLGA4, RTN4, TTN, FTL, NOS1AP, POLR2I, PDE5A, RPS18, SCG5, ADARB2, MORF4L1, KIAA0825, C9orf72, CFAP299, INPP4A, CYCS, UBA52, DIPK2A, PAK1, CKB, ANGPT1, ZNF10, TIMP3, ACTR2, ETV1, ACTB, GRIN2B, KIRREL3, FTH1, RPL10, RPL35, RORA, DNAH14, RPS7, RPL3, GUCY1A2, CERT1, BTF3, ZMYM6, RPL14, DPP6, RPL11, PVALB, ARHGAP32, CALR, ZNF423, RPS27, RPS8, PEBP1, RPS15A, GRK3, NDUFB8, MMP16, MAP1LC3A, DCHS2, SHISA8, SEMA3E, PPDPF, CFAP91, RGS6, TCEAL2, EIF4A2, CEP290, NACA, PACRG, PWWP3A, KHDRBS3, RPL18A, CEP126, RPL41, MORF4L2, RPL38, UBC, EEF1A2, FAM107B, ATP1A3, MRTFB, VSNL1, YWHAQ, LARGE1, ANKUB1, SHISA6, GABRA6, STXBP5, COX8A, RPL34, TUBB2A, PSMD8, HNRNPH1, RBMX, RPLP2, ATP6V0E2, DDX24, GALNT18, DYNC1LI1, HMGN1, PDXDC1, ENOX1, KHDRBS2, RASGEF1B, STMN1, SORCS3, ATP6V0B, RNF175, LRRC4C, SLC4A3, CCDC88A, PKD1, KCNMA1, RPS23, NDUFA13, HSP90AB1, ZBTB16, LDHA, GRIK3, UQCRB, RPL26, RPS12, BTG1, EDF1, RAPGEF2, ESRRG, TMEM59L, MPPED2, RPS21, TNR, SELENOW, RPL36A, LRFN5, PAM, SYN2, LPCAT4, XKR4, H3-3B, PFDN5, COX5B, NDUFB4, ATP6V0C, RPL22, SLC60A2, RPS4X, HOMER3, ABTB3, CALM2, HS6ST2, PARK7, BEX2, USP22, MDGA2, RAB11A, ATP1B1, SRSF3, CIRBP, CFL1, NDUFB2, RPL37, CFAP298, RPS25, ANKRD30BL, WNK2, COX7A2, IFNGR2, CLSTN2, SCLT1, RAPGEF6, CELF2, SLC24A3, KIRREL1, CSMD1, DSTN, RASA1, STPG2, SNAP91, EEF1A1, SLC22A17, SLC25A4, TAFA5, TLE5, KCNK1, FAU, RPS6, ZFPM2, RELCH, HNRNPA2B1, ARHGAP26, RBIS, PPM1H, SYNDIG1, PRDX2, ATP6V1G2, RPL32, PCMT1, PIK3R3, STMN2, KCNQ3, RPS26, LUC7L2, TCERG1L, RPS28, ASB3, POLR2J3, SRGAP2B, SUMO2, DLGAP1, NALF1, KBTBD12, RPS24, CRADD, SYP, COX4I1, BEX1, RPL7, YWHAH, RPL35A, MYT1L, NTRK2, RPS14, RPLP1, SNAP25, TAFA2, TASOR2, TNFRSF25, CALM1, CACNA1B, GABARAP, PPIA, SEM1, NDUFS5, PDE9A, UNC5C, EPHA3, RNASEK, RPL13A, ATP6V1G1, AFF2

Column: pnas.2300052120.sd11.xlsx-Interneuron_II-GeneId
Caption: Dataset S11 (XLSX)  Click here for additional data file
Genes (239): CALM1, PGP, ATP1A3, EIF4A2, RPL37A, KCNB2, HNRNPDL, HMGN1, NR3C1, H3-3B, CCDC144A, CNTNAP5, RPS26, CD81, ENOX1, FTH1, ITPRID2, ARL6IP1, ARHGAP26, RPL38, LPCAT4, RELN, SIPA1L3, SYN2, RGS6, ZC3H14, RPLP2, RPS15, GRIP1, KIAA1549L, BEX2, SCGN, EIF1, RPL35A, DDX24, NTNG1, TCHP, ITM2B, PTPRM, DST, TASOR2, BEX1, SLC12A5, ACTG1, SEPTIN7, NDUFB8, MRTFA, RPL22, PRMT1, CSMD1, SEPTIN11, LAMB1, ELAVL3, KRT222, STPG2, MAGI2, MORF4L1, STARD13, SRP14, RPL10, PCLO, SORBS2, TUT4, RPL26, RPS28, KHDRBS2, BOD1L1, RPL24, MMP16, ZBTB16, IL3RA, NAV2, CRPPA, NRIP3, BEX3, SRSF7, RPL28, COX7C, ATP6V0C, ARL4A, GALNT17, RPS27A, PDE10A, SEM1, CEP126, NDFIP1, HNRNPH1, GRID1, TIMP3, HOMER3, TOMM7, NRG3, GABARAPL2, FILIP1L, RPL8, DYNC2LI1, RPS23, RPL21, LUC7L2, MYO16, PCNX2, TCERG1L, DRC11, SGTB, RPL6, AFF3, ADARB2, FRMD4A, GRM3, RPS21, MYT1L, RAB11A, RPS12, RPL19, AFDN, LARGE1, RPS8, PEBP1, AGBL4, STXBP5L, PKM, INPP4A, CTNNAL1, PRKN, SPCS1, UBE3A, STMN1, ANP32E, EYS, SLC3A1, BAZ2B, RTN4, SELENOW, RPL12, PNISR, RPS4X, PDE5A, AOPEP, DOP1A, NBEA, ZBTB20, UQCRB, DPP6, GAPDH, ERCC6L2, CCNJL, SLC60A2, CFAP299, TMEM167A, BEX4, RPL14, CCDC88A, STMN2, SNAP91, ARL4C, KCNQ5, PER3, PCSK1N, STXBP5, TOM1L1, RPL5, ANKRD30BL, NACA, BASP1, SLC22A17, RELCH, GRIK3, MACF1, CRLF3, NALF1, CIRBP, LAPTM4B, ANKRD36, ZFPM2, SERINC1, SYNE1, GRK3, PAK5, OPCML, NSG1, OGA, GABRB2, ATP1B1, SEC62, TAFA2, ACTB, SRSF5, MAP1LC3A, GRIA4, ATP6AP2, PATJ, CACNA2D3, HSPA8, ZEB1, SCAPER, RPL7A, RPS27, MDH1, SUSD4, CYCS, AKAP9, PLCG2, ARGLU1, RPS24, CALM2, TASOR, MAK, THSD7B, RSRP1, SEMA5A, CACNA1B, PWWP3A, TOMM20, CCNH, RPL11, UQCRH, RPL32, RPS7, PRKG1, RPL41, SORCS3, DAB1, WSB1, YWHAH, HSP90AB1, GOLGA4, ANKUB1, HOOK2, AMMECR1, CKB, ARL17B, RPS25, NALCN, RASA1, COX4I1, FAU, ARL15, PVALB, RPL37

Column: pnas.2300052120.sd11.xlsx-Granule-GeneId; pnas.2300052120.sd17.xlsx-Granule-GeneId; pnas.2300052120.sd05.xlsx-Gran-GeneId
Caption: Dataset S11 (XLSX)  Click here for additional data file
Genes (104): TASOR2, TPM1, ZNF804A, CTNNA3, COL21A1, ARHGAP21, SELENOW, RPS27, COL27A1, RPH3A, FTH1, PILRA, FILIP1L, CNKSR2, RPS25, PLCXD3, SLC60A2, CBLN3, PDE1C, DLG2, CRPPA, FGGY, ELMO1, CNTNAP2, PDE5A, DYNC2H1, CERT1, RPS27A, ANKRD36, LINGO2, STXBP5, SYN3, CLVS2, PDE3A, ZBTB16, FGF5, ZDHHC11B, SEPTIN11, ARFGEF3, RIMS2, ST7, GRIA4, ERC2, FRMD5, CNR1, DCLK1, CRLF3, MDGA1, CCNI, C8orf34, MSR1, NACA, EBF1, MRTFA, SNTG1, RYR2, PTPRJ, NKAIN2, ADGRB3, ZBTB20, CSMD1, LHFPL6, CHGB, MAGI2, SPRED2, SEPTIN7, DMD, AOPEP, SPRED1, DOP1B, TLE5, LUC7L2, DIPK1A, ZEB1, DHDDS, PWWP3A, PDE10A, TAFA5, CIRBP, RELCH, SYNE2, KCNH7, MATCAP1, EPHA6, SYT2, RPL6, DIP2C, LRRC4C, CFAP299, MRTFB, RAB11A, CDH12, SLC4A4, ZFPM2, PDE4B, PLCG2, PLA2R1, ADGRV1, PGP, BAZ2B, VSNL1, SPOCK1, KCNAB1, DOP1A

Column: pnas.2300052120.sd11.xlsx-Bergmann_Glia-GeneId
Caption: Dataset S11 (XLSX)  Click here for additional data file
Genes (160): SDC4, AOPEP, TSC22D1, ENO1, STK33, ZFAND5, MMP16, CD44, SELENOW, KCNQ5, TUBB2A, SPARC, RAMP1, MKLN1, PRXL2A, DPYSL2, HSP90AA1, CEP85L, SEPTIN7, SCN3A, PRUNE2, COLGALT2, PSAP, PTPRJ, GFAP, APOE, MARCKS, CALN1, FRMPD4, TIMP4, RBMS3, GPR75-ASB3, UBB, EIF1, PRKG1, PDZD2, COX5B, CNKSR2, GLUL, AQP4, PRKX, MTSS2, FMR1, TUBB2B, PATJ, AFF3, DST, LIFR, PDE3B, TPI1, SYNM, PWWP3A, BNIP3, UBC, DLC1, CNN3, SEC14L1, RPH3A, CSMD2, ATP1A2, LDB2, SLC13A3, IL6ST, PHYHD1, RBFOX1, ATP1B2, GRIK4, MT2A, CIT, PIK3C2A, CSRP1, SPOCK3, PEBP1, ARHGAP26, FSHR, KANSL1, PTPRM, TUBA1A, TPD52L1, HSPB1, ABCA6, TXNIP, GRM5, APOLD1, ROBO2, LHCGR, ZBTB16, ITGB4, DGKE, LGALS3, SMAD9, FKBP5, ALDH1L1, MMD2, ARHGEF28, STOM, DDIT4, PSD3, ALDOC, KCNMA1, HIP1, ACTG1, ACTB, SIPA1L1, CST3, ABLIM1, WFDC1, MT3, CLU, TPTEP2-CSNK1E, S100B, ARHGAP6, TMT1A, NRXN3, HIF3A, MARCKSL1, DCLK1, SNTG2, TENM4, VWC2L, NCALD, ENHO, HSD17B12, LGR6, CD81, CRYAB, SOX9, ZNF704, SFXN5, PIAS1, GPC6, PLCG2, MERTK, CADM1, MGAT4C, TSC22D4, ASPH, FTL, LRRTM3, MRTFA, ASIC2, MLIP, ELMO1, SEPTIN4, CDC42EP4, HILPDA, LIN7A, POLR2J3, CACNA1E, KLF9, XYLT1, GJA1, TAFA5, RGCC, HSP90AB1, UCK2, ST13, PPP1R1B, GAPDH, PLD5

Column: pnas.2300052120.sd11.xlsx-Astrocyte-GeneId
Caption: Dataset S11 (XLSX)  Click here for additional data file
Genes (160): HES1, GRM3, TPTEP2-CSNK1E, SNRNP70, NFASC, CACNA2D3, MGST1, JUNB, IDI1, SOX2, SSBP2, ASPH, SHISA9, SCN1A, PFKFB3, HHATL, UBC, MRTFA, NOL4, CALM2, PTPRZ1, DAAM2, LRMDA, TNR, PABPN1, NRBP2, ACADVL, RHOB, MKLN1, SPPL2B, RPS13, TAFA5, DOP1A, ID2, EEF1D, FGF14, DIPK2A, TTC4, SRP14, IMMP2L, NCAM2, ACSS3, ANKRD17, PLCG2, RPL10, RELCH, JUND, NAA11, MED13L, DTNA, KIAA0930, OSMR, DENND4A, RPL21, APOE, CKB, ITPRID1, ATP5ME, PDE4D, TJP2, CHL1, KCTD1, MTSS2, KCNT2, DDIT4, PPP1R3C, GAPDH, CACNA1C, EFEMP1, HSP90AA1, RGS2, NKAIN3, ADAMTS17, MROH7, GPR75-ASB3, FOS, MECP2, PIAS1, PAGR1, ARHGEF10, BAMBI, SRSF5, ST7, HSPA1B, CACNB2, KCNQ5, KNDC1, DBI, TRIM9, SERPINA3, MLIP, COL16A1, KCNN3, RASD1, MMD2, RPS27, GFAP, PTPRT, HPSE2, QTRT1, CSMD2, RPL32, ZFP36L2, RFX3, PTGDS, SND1, KDM4C, CAMK2G, SEPTIN7, RAP1A, RPL38, LRRC7, TPD52L1, LRRTM4, GAS7, LCNL1, ARL17B, TASOR, RPL37, FDPS, NDRG2, BNC2, DSCAM, IFI16, AOPEP, ATP2B2, FKBP5, TPST1, FGFR3, ITGA9, ZNF708, GOLGA8B, SPATA13, CEBPD, PLXNB1, TAOK3, POLR2J3, RBAK-RBAKDN, DKK3, ELF2, ARHGAP6, CPEB2, H3-3B, SEPTIN4, SLC25A48, LAMA2, HIPK3, PAMR1, SLC10A7, ACSS1, MT3, JUN, KREMEN1, HSPA1A, GLYATL2, TASOR2, SYNE1, ST3GAL6, ZFP36L1, EEF1A1

Column: pnas.2300052120.sd04.xlsx-Astro-GeneId
Caption: Dataset S04 (XLSX)  Click here for additional data file
Genes (774): COPA, NAA16, METTL15, CHLSN, CTNNA2, ACYP2, SLC25A13, LCOR, ICA1L, ALDH1L1, VPS13B, NUCB1, SESN3, REV3L, CAMK2D, FAF1, JMJD6, ANAPC16, PCBP2, APC, TJP1, TPCN1, C17orf67, FKBP5, DNAJB4, ELL2, OSBPL1A, DAAM2, GCNA, STEAP2, TMOD2, RALGPS1, DIXDC1, CFAP69, TSPYL4, SOX6, PLPPR5, MBNL2, RPS6KC1, SLC8B1, DCUN1D1, TTC17, LMBRD1, HOPX, PLEKHA7, TBL1X, TUBGCP5, DNTTIP2, ZNF83, NPHP1, SERPINE2, SUPT3H, PLOD1, KIAA1328, LRRC7, GRAMD1C, ZNF462, ARHGAP26, MLLT10, NR3C1, DPH6, MT3, MEGF10, VPS54, COL5A3, PALLD, LDLR, CLASP1, NKAIN3, ANKH, DENND2B, RAP1GDS1, HERC3, SPATA6, HSP90AB1, PPP1R9A, ZNF714, SLC38A1, TESK2, CPNE8, DST, PRDM5, GJC1, RGN, NAA50, HMGCLL1, IMMP1L, ASCC1, KCNMA1, ABHD3, PCDH10, ERBIN, BAG3, FMN2, THBS1, RASL12, SAMD4A, GLS, MBOAT7, ALDH1A1, CAPS2, RICTOR, RIMKLB, SPATA13, ATP2C1, UPP2, KIAA0930, RMND5B, CDKAL1, ST13, MFSD2A, LATS2, UBXN2A, KDM2A, WDR49, DSE, ELOVL6, CEPT1, SLC39A11, RBM26, ZFAND3, LMO3, MMP16, MAGI2, ETNPPL, SEC14L1, ST6GALNAC3, SLC6A11, SAMD12, TENT4B, AP5M1, SGCD, RANBP9, NTRK3, SIPA1L1, HS2ST1, PEAK1, NFIA, RANBP3L, MOB4, G0S2, AHCTF1, NAPEPLD, EFEMP1, APTX, PAQR3, AKAP7, HSPB1, DPP8, HSP90AA1, CDH20, ANO10, UNC13C, KAT2B, MICU3, ZBTB8B, HEATR5B, PWWP3A, ZSCAN5A, NTM, ZNF516, TMEM123, HDX, ADGRL3, SCMH1, MTMR3, TET3, ZNF827, ECHDC2, NID1, TANC1, PLOD2, ARB2A, CWF19L2, PDGFRB, TECR, AGL, HSPA9, ARHGAP5, KCNT2, DOCK5, FAM184A, RNF13, APP, APH1B, GPR158, HNRNPA2B1, HNMT, CACNA1B, PCSK5, DDRGK1, CYTH1, NKTR, BAIAP2, SPAG1, SH3BGR, CMC2, FERMT3, NOVA1, SYT9, SON, STRIP1, TRIM26, NFYC, NRXN1, CCDC171, NPL, NAALADL2, CNKSR2, STIP1, USPL1, FXR1, G3BP1, IFT43, PRLR, LSMEM1, SLC25A48, OSBPL6, UQCC1, DRC11, AGO4, SPTSSA, GPHRB, CCT4, LARGE1, RAPGEF2, QTRT1, DAO, ZNF292, OPHN1, CST3, ACADVL, GNAS, RPS21, CHD6, FOXP2, ABI1, NOS1AP, NT5C2, JARID2, YTHDC1, EPB41L2, MIB1, ACSS3, MAP7, HIVEP2, SLC39A14, PAN3, SOX5, GOLGA8B, F5, ARMH1, TCF7L2, MAP3K5, SLC25A29, PDLIM5, ASB3, OSBPL3, EMC2, CIBAR1, POU2F2, SETD5, ASAP2, ACACB, TENT5C, SLC25A43, POMT2, MGAT4C, SLC39A6, FNDC3B, DNAJB6, ADCY2, MTM1, B4GALT5, ATP5ME, PHYHIPL, RELN, BCAR3, CRACD, TRAF3, KCNN3, ADAMTS3, ASAP1, PLA2G4C, RELB, MEAF6, ENTREP1, MDGA2, PPP1R15A, SOD2, JAZF1, ELOVL5, GPD2, DPP6, PABPN1, PPP3CA, KIAA0319, SORBS1, HNF4G, BMPR1B, LARP4, ADAMTS1, WHRN, ZNF730, EPS15L1, SEZ6L, ABHD18, RFX7, IFT80, GLIS3, MRPL18, SLC14A1, VPS45, ETNK1, RSRC1, ADD3, KCTD1, ITPKB, HSPE1, CC2D2A, ZFHX2, KLHL22, CAST, PTGES3, TXNIP, ANKFN1, VAV2, NPAS3, HNRNPU, DDX17, TNS3, PDZRN4, IRF1, MIA3, LRP4, SGCE, HSPH1, ENOX1, SCD5, HSPB8, UST, CREBBP, PPHLN1, GPHN, PDE5A, MAP2, MT1X, XYLT1, SLC9A8, MAOB, ZMAT1, DNAJA1, DENND5B, CLASP2, SGMS1, EIF4G3, FGFR1, HSPA6, DHDH, HSPA1L, ATP2B2, BACE2, ZFAND2A, CHD9, HPSE2, EIF5, GIPC2, COG6, FTCDNL1, ARID5B, PRNP, BCL2, SNX29, PNLDC1, AKT3, USP9Y, EVI5, TSEN2, RRAD, PPP2R2B, KIAA1671, KANSL1L, INTS6, PSMG4, STARD3, PCDH17, SLC7A5, FBXO9, TOX2, DDR2, NR4A1, CAMSAP2, VWA8, SMARCA2, SLC7A11, SERPINH1, TCF4, RABGAP1L, CCNY, PRX, TET1, PTPRT, SNX14, OSBPL11, ZHX3, GRAMD2B, PCBD2, PRICKLE2, ARMC2, PLPP1, CABLES1, PRKD2, DNAJB2, HTRA1, KLHL25, ANK2, SLC25A27, EPS8, DCAF5, TCP1, GLI3, CSMD3, MYEF2, PTPRK, TBC1D5, WSB1, EXT1, TSG101, IARS1, CACNA2D3, CLK1, OXR1, RORA, GNG7, GPM6A, MTCH1, FOSL2, GRID1, CCPG1, KAT6B, IBTK, ANKRD36B, DNAJB1, NKRF, CERS6, ATP13A3, FBXL14, LDLRAD4, MRPS6, MORF4L2, SACS, HUNK, TBL1XR1, SLC22A15, FAM228B, JAKMIP2, NEDD4L, GABRG1, ZNRF3, GABRB3, IDH2, CLYBL, TEAD1, EXOC5, KIAA1755, CRYAB, SELENOF, MYO9A, BID, LRRC1, YAP1, KDM5B, P4HA1, USP54, DNAJA4, BMAL1, CYRIA, UBE2H, WNK2, GPC5, STK33, PAPOLA, CCS, NUDT9, C11orf52, PRKACB, SLC20A2, HERC4, PIPOX, HELB, TGFBR3, PGK1, UQCRC2, BMP2K, HIBADH, SIX4, LGI1, PROX1, PPP4R4, PRKD1, SQSTM1, UNC80, PTPA, CRY1, MCU, FBXL5, CASD1, NFIL3, DCAF6, ZNF326, SSPN, XPA, CD44, DNAJC1, CCDC14, ATR, ATP5F1B, CLEC16A, CACYBP, CHORDC1, RPL37, MOK, ARSJ, FARP1, ARRB1, NAMPT, SLC35D4, TSHZ1, ZC2HC1A, TIMP3, FOSB, RDX, NME7, SCN1A, XPO4, RNF10, MAX, FRMPD2, PPP3R1, TENM2, GYS1, PLCG2, ANXA7, RPS6KA2, NAV3, ANGPTL4, AGBL4, KIF2A, C2CD5, HSPD1, SESN2, NUDT4, GSAP, C2orf72, MYBPC1, CNTLN, SMYD3, UBE2B, PLEKHG1, TPST1, NMB, CKMT2, UBB, CD47, CTNNB1, STAU2, KITLG, HSPA8, LANCL1, USP47, POU6F2, GPBP1, GATM, HSPA1B, WAC, SMC5, PAPLN, KHDRBS3, PRKCA, KTN1, TMC4, RYK, LPP, CBLB, TTYH1, ATF3, WWOX, MAGI3, NOP58, RPL30, CLU, IFRD1, NR2F1, ZNF75A, CGAS, SUGT1, TSC22D2, FMR1, PDZRN3, NCAM1, ADAM17, ACSL3, NAV2, CSGALNACT1, OFD1, FKBP4, CLIP4, AGBL1, PFKFB3, PCLO, TMPRSS9, LDHB, PAM, ELMOD1, NR4A3, HDAC4, LRRC23, ATG4C, SESN1, HDLBP, REV1, EPHA4, HSPA4L, ARID4B, KCND2, NFAT5, AHSA1, SDCCAG8, TRIO, YWHAG, APOE, SLC5A3, ZFYVE16, MTA1, USP33, POU2F1, PTPN4, ITGAV, GALNT13, CPQ, MAPRE2, HES1, ADK, CRIM1, STUM, BBX, TRPS1, MID1, LDLRAD3, ISCU, MTA3, SMAD1, HIVEP3, FBXO11, IL17RB, PPP2CB, COMMD10, LAMA4, ZMYM4, MGST1, MYH14, ITPRID1, SLC25A33, GNAQ, ANO6, HSPA1A, RANGAP1, EPHA5, CNN3, UBE2D3, SFXN5, NFKB1, ADAMTS17, NADK2, ZNF280D, HEPH, MCC, RHOB, HMGB1, LIMS1, GRIN2A, NALF1, ST6GAL2, ARHGAP24, CECR2, MFHAS1, SERPINI2, ABTB2, SPATA7, PARN, XPO1, ARMC8, DCP1B, NUFIP2, ZFAND6, GMPR, SLC35H1, NR3C2, RUVBL2, CAP2, TRPM3, HMGN3, ANKRD36C, NUDC, ZRANB2, HSPA4, TMEM232, ERBB4, DMTF1, TTC14, FAT1, PMVK, SPTBN1, SPPL2B, LRP6, HIBCH, IREB2, CEP112, FOS, PHKB, ARL17B, PHACTR3, PARD3, STK40, NRIP1, OPA1, SLC4A1AP, ATXN10, GPHRA, SYNPO2, MAP2K3, NFKB2, GFPT2, STAT3, CD38, DYNC2I1, BRINP3, DAAM1, PARP6, SLC4A4, ANKRD28, SIK2, AUH, SLC18B1, VPS41, RIC3, ZNF609, HIPK1, GPAM, MYO10, IFT88, KDM5A, MT2A, URI1, ZNF254, HIF3A, MACF1, GRM5, MBD5, EPS15, MAP4K3, IER5, CNIH3, GSTA4, PDE4D, NR2C1, ZNF248, CD83, TRA2B, GNG12, SPIN1, UBR2, SNAP91, MYRIP

Column: pnas.2300052120.sd04.xlsx-BergGlia-GeneId
Caption: Dataset S04 (XLSX)  Click here for additional data file
Genes (1051): CBLB, CEMIP2, PPP3R1, DISC1, SLC35D4, ZNF462, GNPTAB, TBPL1, HERC4, EPS15, RBM33, WDR70, PDE10A, GPHRA, TLE3, TBC1D22A, APPL2, DCP1B, UBL3, SLC39A14, ZNF771, TCP1, PPP1R9A, SLC20A2, LRRN3, EVI5, PAG1, ACSS3, WSB1, PPP3CA, FCHO2, TUT4, ACACB, LGI1, BCKDHB, MTCH1, NUCB1, ZFPM2, DDX3X, KREMEN1, ELF1, PDSS2, RANGAP1, SLC39A11, RAC1, PTPRM, TNIK, SPRED1, MGAT4C, ERBB4, ALMS1, CLASP1, POLG2, CDK6, DOCK5, TIPARP, RBBP8, CGAS, JAZF1, NFIA, ZMYM4, AKAP10, ARHGEF10L, SORBS1, NUDC, ATF6, WDR11, GRM5, TRA2B, CAB39L, ZHX3, KDM5A, SEPTIN4, RNF152, RASSF8, SERPINE2, MORF4L2, RFLNA, PHF8, SIK3, DCUN1D1, BCL2, DNAJC7, HIBADH, PCDH19, EIF4G1, LGI4, PCBP2, CACNA1E, GIGYF2, OLFM2, STK40, DYNC2H1, PPP4R4, RNF169, SLC3A2, SEMA4A, TNNI3K, DYNC2I1, PIK3CA, PROX1, PACRG, ARMC2, GRIA4, ACER2, IVNS1ABP, SHQ1, GRIA1, CREB5, GPN1, ACOT7, LRP1, CAP2, LRRTM4, PPID, WHRN, SLC33A1, ADD3, PDZD2, FAM107B, TET3, UGP2, CSMD1, FOXN2, NID1, HMGB1, ENAH, APP, ATP1B3, XBP1, CHORDC1, INVS, PCDH10, JDP2, MARK3, SENP7, CHD1, TSC22D2, NUDT9, AKAP7, LAMA4, ID2, ADK, ZNF83, CCSER2, CRYZ, FGGY, CHLSN, HIKESHI, R3HDM1, OAT, CNTLN, MIB1, PAQR3, JUN, NCEH1, EGLN3, BMS1, NCAM2, C17orf67, LRRTM3, LEMD3, SEMA6A, TECR, MFN2, XPO1, PTPN13, PRKD1, DDX6, FERMT2, CALN1, GABRA4, HSPB1, UBE2D3, PCSK6, ARHGEF4, CRB1, MRPS6, UNC13C, P4HA1, ASTN1, ZNF701, GPM6A, PCF11, UBC, GABRB1, KAT6B, MED13, KDM2A, KHDRBS1, EIF5, EFHC2, MKNK2, NCKAP1, TPST1, PRUNE2, HSPH1, JAM3, GYS1, ZNF721, PCMTD1, WDPCP, ATP6V1A, ENO1, ATF3, FERMT3, CDHR3, FAT4, PTPA, BBS9, SNX29, ZMAT1, ZFYVE16, CACYBP, MAPK8, PPP2CB, NT5DC3, UBB, FTCDNL1, MARCHF1, MAPK6, ADGRL3, PMVK, NKTR, CMSS1, HIF3A, RCOR3, PARVB, MED12L, JARID2, YTHDC1, SLC5A3, PDZRN4, DGKE, NTRK3, IDH1, MXD1, BLM, UBXN2A, ATG10, GYG1, CIRBP, DIXDC1, TSHZ1, FAM110B, TANC1, ST3GAL5, RHEB, HNRNPU, RTN4, CCT5, MACF1, STON1-GTF2A1L, SESN3, ELOVL2, METTL15, ATE1, HSD11B1, RNF13, CARS1, MAFB, HSPE1, EWSR1, RPH3A, TXNIP, ZFP36L1, OSBPL8, ANKH, TSPYL4, PPP1R15A, SUCLG2, RPS6KA3, MOB3B, MCL1, PLCD1, CNTRL, PRKD2, CST3, HIPK4, ERRFI1, SPEN, CLASP2, NRIP1, APTX, KCNN2, FAM181B, CHDH, PRKAR2B, SUN1, DDX17, PGAP1, ADCY2, DNM3, SNRNP70, SAMD4A, HSPA9, MAPK4, ZFAND2A, KIAA1328, RAB6B, ADAMTSL1, LARP4, JAKMIP2, HMGCLL1, ANKFN1, NUFIP2, PLOD3, BCAR3, PPP2R2B, SVIL, CACNA2D3, LRP4, ZNF24, MYRIP, KIAA1755, GLG1, TENT5A, NLGN1, EIF4G3, SCD5, ESRRG, NKRF, NPL, NFAT5, ASCC1, RERG, TARS1, CACNB2, NAA16, APLP2, EIF4A1, SLC12A2, MBOAT7, NUBPL, KLF12, NFATC3, CTNNB1, OGT, DECR1, SDC2, PTPRJ, CLK3, ANKDD1A, KCNT2, CRYAB, CAMSAP2, EIF4G2, NR6A1, IGF1R, ZNF827, UGGT2, PHKB, FNBP1L, COMMD10, RBL2, GRID1, SERPINH1, FER, TMPRSS9, FBXO11, GPCPD1, PRKG1, URI1, CCND2, LMNTD1, PRX, ZNF292, CCT4, TTC17, SRSF11, USP54, RALGDS, HSPD1, ANKRD11, NBEA, TACC1, GSAP, ARHGEF12, MLF1, CABLES1, GPBP1, LONRF3, KCNS3, ADAM9, SH3D19, ATP2C1, SESN1, SCAPER, MT3, TMC4, IER5, UBQLN1, SELENOW, MALRD1, PTGES3, LHCGR, HERC1, IQSEC1, MMP16, ANAPC16, CAPS2, TOB2, HEATR5A, RPS6KA2, STK33, TOB1, CDH20, FAM117B, ST6GAL2, BCAS2, SETD5, ARB2A, SUMF1, HS6ST3, OPA1, SUGT1, HIP1, PRDM2, PRLR, DENND5B, KLHL23, YY1, GNG12, SLC4A4, SCAF4, TNRC18, DNAJB1, ABI1, UBE2D1, TBC1D19, TMTC2, PSIP1, TRMT9B, PLOD1, KDM6A, STAT2, ST6GALNAC3, MVB12B, IRF2BP2, CHRNA5, G3BP1, LRRC7, RGN, RAB21, CRADD, ARHGAP21, TAPT1, NPAS3, WDR49, PIP5K1C, SNX3, HSPA1A, IRS1, PER1, FTO, CPQ, SEZ6L, USF3, CLCN2, TAB2, FMN2, RTN3, RYBP, EBF1, KANSL1L, SIPA1L2, PDE9A, EZR, SPOCK3, DNAJC1, BAZ2A, SFXN5, DNAJB4, WFDC1, ARSJ, LMO3, CNN3, MPDZ, LIMS1, NEO1, DNAAF9, KCNMA1, RSRC1, PLEKHG4B, BMAL1, MLLT10, SDCCAG8, TRPM3, TRIO, ARHGEF28, SQSTM1, GALNT18, RORA, TRAK2, NTM, GLI2, ARHGAP5, ABLIM1, ITGB3BP, RFX7, AEBP1, MYEF2, SNED1, BANP, SERPINI2, CTNNAL1, C1orf226, TMOD1, TSPAN5, CNTNAP3B, HNRNPF, SIRPA, ASB3, SH3KBP1, ARHGAP26, SGK1, KLHL25, MAP2, BACH2, PEAK1, CPNE8, TDRD3, RYR3, SDK2, INTS6, ELMO1, NLGN4Y, KATNBL1, DPYSL2, PRKAG2, ACSS1, FRY, TMEM108, HMGN1, PHF3, SPATA6, LRP2BP, CDC14A, TOP1, ADCY1, SGK3, JMJD6, CCT3, ADHFE1, PAPPA, ANGPT1, STARD13, BID, PARD3B, SESN2, ALDH1L1, GABRG1, HNRNPA2B1, SMYD3, GRM7, RABGAP1L, GNAS, CCT8, ITFG1, AFF3, RGS4, TET1, LRBA, PSAT1, LMBRD1, KTN1, TCF4, ALG14, GABRG3, HUNK, IL17RB, HSPA4, FXR1, NR3C2, PCBP1, YTHDF3, ITGB5, APOE, ASAP1, CYRIA, GUCY1A2, AP1G1, CEP112, JAK1, AQP4, MEIS1, IPO7, ERBIN, DYM, DCAF5, ZNF98, TNRC6B, ADAMTS9, SLC4A1AP, RND3, FHL5, UBE2E2, ZRANB2, DIRAS2, GCNA, PLCB1, MORC2, TRAPPC9, FGFR2, CD44, CRYL1, CC2D2A, MAGI2, RUVBL2, EIF2B5, SMC2, TEX9, CKS2, ATXN10, SLC19A2, GFPT2, GIPC2, ANKRD36, FOXP2, EN2, FAF1, LRRC49, HSPA1L, SLC25A33, ASTN2, ECHDC2, LSAMP, TPT1, SLC7A5, PCDH17, RHOB, RFTN2, FMR1, PHLDB1, SMC5, IL6ST, CWF19L2, CARMIL1, AGBL3, BBX, KANSL1, SCMH1, PLOD2, SND1, STPG4, NEDD4L, ITGA5, TRIM26, LHFPL6, ZFAND6, PNLDC1, PEA15, STX6, KIAA1217, ZNF609, ETNK1, TENM2, MAP4K5, NALCN, MCU, MID1, DPP6, LARGE1, ANKRD36B, CSNK1A1, NBPF26, AMD1, MAPRE2, FRMPD2, HIBCH, SAV1, PDLIM5, FREM1, LATS2, SLC25A13, USP47, SPMAP2L, MAP2K4, SLC39A6, STX8, RAD51B, ATP13A3, HDLBP, TMEM144, PRPF38A, ELL2, FRMD6, GATAD2A, NEFM, TPCN1, RGS6, AOPEP, TP53BP2, FSHR, ZFAND3, UPF3A, BCAT2, SOD1, FAM135B, PON2, SAMD5, FAM13C, SPART, OSBPL1A, SLC1A3, BACE2, ATP6V1C1, MEF2C, FAM171A1, FKBP5, DSE, MYH9, AUH, DDR2, UBR2, ZNF808, PDZRN3, RSBN1L, HEPN1, RAB39A, SLC38A1, LRRC8B, CRIM1, TBC1D5, ANO6, KCTD12, CDC14B, FGF14, NR4A1, C3orf70, OFD1, PTPRG, CREM, RNF38, ZRANB1, PGK1, VAT1L, PHYHD1, STAT3, ACSL4, FTL, C2orf69, NOP56, EXOC4, KIAA1671, PLCH1, ZNF608, RNF180, SEPTIN7, USPL1, DHDH, QKI, SGMS1, PHYHIPL, ATP9A, SARAF, AHCTF1, PPP1R10, UBE2H, GPHRB, FKBP4, HERC3, COPA, ARID5B, KIF1A, SOX4, KCND2, PLSCR4, AP4B1, MBNL2, LIMCH1, PPIP5K2, CLIP1, RUNX1T1, HNRNPDL, APC, MARCHF6, TCEAL9, ALKBH5, CCDC7, HSPA6, HNF4G, SEPTIN9, ETF1, ST13, DNAJB2, CDH4, PKP4, PIBF1, TTN, AKT3, MLYCD, DNAJB6, MCC, RHOJ, CD59, CCDC14, PRPF40A, ARPP21, CRY1, PLPP1, DNAJA1, CAPRIN2, AP5M1, ADAMTSL3, CFAP54, BBS2, CLU, SMAD1, PDGFRB, ADAM32, ATP5F1B, ANKRD37, ABCA8, FYN, DST, RGS2, PDXK, SCARA3, RANBP2, RNF111, DPH6, KLHL32, AHSA1, COL5A3, TLN2, SPOCK2, ARID4B, TRPS1, SGCE, AGTR1, ZNF800, NAMPT, KATNAL1, ELAVL3, RIMKLB, CUL1, RSRP1, MAGI3, VWA8, ICA1L, FARS2, KAT2B, SOS1, PPM1K, TRIB2, HSP90AA1, TBC1D2, FRMPD4, BCAS3, MGST1, INSR, PRDM5, TTC28, WWOX, CPEB4, G0S2, FGFR1, MAIP1, MYH14, IFRD1, NAA50, MYO9A, EPS8, LDLRAD3, XPOT, CCDC59, UTRN, SLC7A11, KPNA4, ELOVL5, FBXL14, DDX3Y, NFKBIZ, EXOC5, DNTTIP2, KHDRBS3, LAMC1, UBR1, GPM6B, IARS1, SMARCA2, HMGN3, LONP2, SLC10A7, LSMEM1, STIP1, HIPK1, SMAD2, PSAP, DENND1A, ZNF280D, RAPGEF2, TAOK3, TBC1D1, CLK1, PRELID2, CHN1, FOXP1, CLIC4, HSPA1B, KDM4C, ARMCX5-GPRASP2, CCDC81, DPYSL3, SH3BGR, SYNM, SLC25A18, MOB4, DAAM1, BBOX1, CCDC88A, AHNAK, MYLIP, ABHD3, NEGR1, PRKN, SLC30A10, ARHGAP31, ACSBG2, SHROOM3, KITLG, SGCD, INTU, TBC1D14, OSBPL3, TAF15, BTBD8, GATAD1, GJC1, XYLT1, NCKAP5, LPP, GRIK1, PDE5A, CLYBL, KCNE4, TENT4B, UBE2B, EEF1G, DNAH7, YARS1, MOB1B, MBD5, SLC38A2, NOS1AP, MAP4K3, GAN, RNF11, AGBL4, CNIH3, NR4A3, B4GALT5, CCT6A, SPATA13, GOLGA8B, SPRED3, CLIP2, RIN2, SAMTOR, GLS, PRNP, TMEM123, DGKG, LRRC23, YWHAG, MAP1A, GRAMD2B, PDLIM3, CCDC102B, ACACA, ZBTB11, ALDH1A1, CCT2, ACSL3, FNIP1, LAMA2, ZNF516, DLG2, PAPOLA, CNDP2, USP6NL, DNAJA4, PSME4, SKI, RFX3, NOP58, FOS, GRID2, UPP2, JAM2, ZNF704, PPP6R3, CSTPP1, ENTREP1, GATM, DAPK1, ZNF254, USP53, MAP3K5, NIBAN1, WNK1, NAALADL2, IRAK1BP1, TBL1XR1, AIG1, NME7, BRD2, UAP1, RICTOR, LEKR1, ABTB2, CCDC144A, SOX6, ZC2HC1A, HSPA4L, TMEM232, HSP90AB1, CTNNA3, KCNQ2, HSPB8, PCSK5, TSPYL2, CALD1, THSD7A, AUTS2, CAMK2D, MAP2K3, ABCC5, HSPA8, MRPL18, PLCG2, RNF10, CERS6, TPI1, HDX, ZEB2, BAG3, SAFB2, CACNA1D, CBFB, IMMP2L, RPS9, EIF1, GADD45B, FRAS1, TBC1D23, DOCK1, EFNB2, ANKRD42, HIVEP3

Column: pnas.2300052120.sd04.xlsx-Gran-GeneId; pnas.2300052120.sd10.xlsx-Granule-GeneId
Caption: Dataset S04 (XLSX)  Click here for additional data file
Genes (711): GALNT17, NPTX1, SSH1, CERS6, CRK, VWA8, DHDH, BDNF, CCSAP, RPS6KA3, SMAD5, FOXK2, NAA50, SNAP23, KCNH1, PLCG2, CDH12, HIP1, SLC7A5, MOSMO, HSPA4, NMNAT2, PAPOLA, CRY1, ZHX3, NSG2, SCN8A, GJC1, MACO1, ICA1L, SH3BP5, GALNT18, RPS26, AHDC1, NUCB1, MCF2L, LARGE1, DNAJB1, DNAJA1, CHN2, PLXDC2, HSP90AB1, ARHGEF7, NDST3, PROX1, HSPA6, ETF1, ARMC8, ADPRHL1, UNC5B, SLC4A10, SPTAN1, ECD, KIRREL3, EDIL3, ICA1, GFOD1, NSD3, PPID, SFI1, SLCO1C1, AHCTF1, ZNF608, PCCA, CHST8, GALNT12, MAML3, TRIP11, KLHL5, SPON2, ASPH, LURAP1L, SPIDR, SNX31, STIP1, SMYD3, FLNB, ATP5MG, ZNF714, RRAD, TCF20, BEX3, RPL13A, GABRA6, ANP32A, RAB21, KIF1A, GABRA1, PER2, CLASP1, TICAM2, LIMK2, TMEM178A, KCNA2, ECHDC2, TRAF3, UBE2QL1, NAA16, CATSPER2, CFAP96, KMT2A, SORBS2, DYRK1A, NRG2, TSPYL4, CAPS2, C17orf67, SGCZ, FMR1, SNAP91, GAK, NOP58, PHF21A, KMT2C, SPON1, TRPC1, ZNF83, DCUN1D2, CAB39, CCDC85C, TRHDE, ATP5F1B, SLC25A17, ELAVL2, MRTFA, CRTC1, BMERB1, SPOCK2, SMARCA2, ADCY1, SRRM3, SLC4A4, ZCCHC2, NAV2, TRA2B, YARS1, STK40, DGKB, MMP24OS, FXR1, MORF4L2, R3HDM1, SNTG1, IMMP1L, CHL1, RIT2, CRYAB, FKBP4, DENND2A, PSD3, PCBP3, MKNK2, CACNA1E, SH3BGR, IMMP2L, BID, TUT4, TCF25, TTC17, TRIM67, REV1, TAF15, TCP1, ZNF280D, SENP1, KIF5C, B3GLCT, MTREX, TECR, LRRC4C, CACNA1D, YWHAG, C2CD5, NUAK1, NKRF, MACF1, XPO1, CBLN3, DERA, FBXL4, MRTFB, JMJD6, CHORDC1, PDS5A, SAMD12, HNRNPA2B1, PPIP5K1, ATXN10, CWF19L2, TAOK3, PRNP, ADAM32, REEP3, FAM161A, SAMTOR, ZNF708, PRKAG2, HSPB1, SPEN, CAP2, SEZ6L, FAM135B, OPA1, CELF5, LRRC28, TENT5A, UBC, SPHKAP, OXR1, NRIP1, ANKH, DSCAM, RNF144A, CHD7, PRKAG1, HYCC2, NDUFB2, BICRAL, PPP2CA, ECPAS, DOK6, SPATA7, CTBP1, LHFPL6, HSPA1L, FGF14, PDE3B, TTLL7, RALY, TMEM163, ILRUN, ADAMTS18, RELCH, PTGES3, PHKB, NGRN, PKD2, ANKRD12, NOL4, RAD18, DHX29, HPN, HIVEP2, HSPA4L, GIPC2, PTPN6, ADGRL1, MICU2, TENT4A, PDE5A, CERKL, WNK2, TBPL1, PPP1R13B, CACYBP, JHY, OGA, RNF150, UBE2D3, RAB3IP, NUFIP2, AMER2, SLCO3A1, GABRB3, MSRB3, TSC22D2, NEB, RACK1, CAMK1D, CIRBP, EPB41L1, EEF1G, NKIRAS2, MYRIP, TPPP, ZMYM2, CCT3, GNG7, PHF8, PACS1, KTN1, MARK3, ARMH3, RAI1, SRGAP2B, USP3, DOP1A, DOP1B, GPATCH8, POLG2, TSPYL2, VWC2, JADE1, DNM2, FGFR1, MYO1D, ELL, FAT1, PRKCA, MIGA1, SCLY, BANP, BIRC6, PLEKHA6, HSPA1B, GPHRB, FERMT3, NEK11, LSAMP, MTUS2, ST13, ITGAV, KMT2E, CDH2, MINDY2, ROBO1, GPHRA, DPH6, CTBP2, OPRM1, PER3, CPEB4, SPATS2L, MAP2K4, UBQLN1, CAMK2G, BAZ1B, DNAJC7, USPL1, ADCY5, SRGAP2, TAFA5, TRIO, DNAJB4, SETD5, AHNAK, KIAA0408, EIF5, ST14, NPHS1, NRG1, HIKESHI, RASGEF1B, SPRED2, RAB39A, KRABD5, DLAT, DGKE, ANKRD13C, DPYSL2, SERP2, RCN1, TMEM266, LINGO2, SHROOM3, GPBP1, CTDSPL, ALDOA, KATNBL1, TARS1, CERT1, PCNX1, PCNX2, CLTC, RAPGEF4, TENT4B, NCOR2, PDS5B, AOPEP, PPP1R15B, LMAN2L, OLA1, CBFB, SMAD1, SGSM1, KLRD1, WDR7, RB1, DIXDC1, SH3KBP1, NR1D2, ARMH4, COBL, PAQR3, OIT3, KDM5A, WWOX, KANSL1L, MPDZ, UBR2, CFAP70, PITPNA, NREP, RELN, AIG1, FGF12, SIDT1, BRD4, ST7, ANK1, ATP2B3, CNTN6, PLAC8L1, SYBU, DLG1, TLL1, HERC4, COP1, SNCA, STAC, CACNA1A, PURB, GSE1, KCP, DYNC2I1, ANKRD11, PLPPR1, RANBP17, ARHGAP5, CDH22, ATP6V1H, MICU3, MARCHF1, YY1, MORC4, MNS1, KNDC1, RNF185, CADM2, UNC13D, CCNG2, PSIP1, GFM2, DIPK2A, CADM3, RPS6KA5, SLC5A3, TTC39B, TUBA1C, INPP5A, CMSS1, LIMA1, RAP1GDS1, HMGN3, PLA2G12B, HSPA9, BAG3, HFM1, RUNX1T1, SELENOW, ITFG1, PGP, HMGB1, SCMH1, IARS1, NFAT5, C1orf21, SRRM2, CPLANE1, TBC1D8, BAIAP2, HSPE1, ARMCX5-GPRASP2, EXPH5, TENM3, TIAM2, RNF11, SLC38A2, HPRT1, SMG1, CES2, PHF20L1, PRKACB, C19orf38, ME1, PTK7, APTX, PRAG1, IPCEF1, CARMIL1, ADAM17, TRPM3, CCDC59, VPS37B, ALS2, ZIC4, ZDHHC14, SEPTIN9, CALD1, LONRF3, TCEAL9, CIT, FBXL14, HSPA8, KLHL32, TARBP1, ABHD3, MYO5C, TRMT9B, NOL4L, SERPINB9, SH3D19, MSRA, AVIL, MRPL18, PPIL6, ZFAND2A, RADIL, EFCAB14, CCDC175, PNLDC1, SPIN3, CCPG1, MSH4, RSRC1, PLCB1, FHIP1A, ARHGAP29, C8orf34, KHDRBS1, PDE1A, EGR1, SKI, ACOT7, HIBCH, DNAJB6, L3MBTL1, CLIP1, DCAF5, RAPGEF2, USP34, NALCN, PDIA6, LINC02798, UBB, MOB4, LRRC23, XKR6, RABGAP1L, PPP3R1, EIF3H, TMPRSS9, CPE, RPL37A, SEPTIN7, NKIRAS1, ANKRD36B, CBLB, DPP6, FNBP1, RNF13, AGAP3, EIF2AK3, TPT1, BTG1, UBE2R2, ROCK2, CFAP161, PTPRA, NR3C2, DAB1, JPH3, TMEM178B, CLK4, ELAVL3, HAUS2, IRAK2, TSHZ1, RICTOR, SLC4A5, GALNT9, CDH18, AHSA1, CADPS2, DNM3, AFDN, PDE4B, MAPRE2, CCT4, HSPD1, SEPTIN6, IGSF9B, DCAF7, CCDC81, UNC13A, TNRC6C, MIA3, C11orf52, MAP2, HSPH1, SH3GL3, LRGUK, ETV1, DLGAP1, ITM2B, QKI, WDR26, C9orf72, SPIN1, TNPO3, KCNQ2, ZBTB11, MGAT3, CDYL2, EBF1, LRP1B, GCNA, PPP2R2C, ELOVL5, COL27A1, ABCA5, POU2F2, DHX34, YIPF7, CELF2, GALNT5, ZFAND3, NCOA2, RAB6B, CHGB, HNRNPU, GABBR2, MIB1, ADCK2, DOCK4, MYRFL, APP, PAK1, NEDD4L, RYR2, UBE2H, HCN1, CDK6, DHDDS, SEPTIN11, ANXA11, GOLT1A, OAZ1, SUGT1, DST, SFMBT2, WNT5B, RGS7, DNM1L, ZFPM2, PRKN, MYEF2, NSD2, ZBTB46, HPCAL1, PAK5, KIAA1328, MMP16, KIAA1549L, SORBS1, KIAA0319L, IER5, SLC38A1, LGR4, CHLSN, RBFOX3, NRXN3, ARSJ, DNAAF9, DYNC1I1, SLC66A2, PATJ, ADNP2, JAM3, MRPS6, DIPK1A, ASTN2, KCNIP4, NUDC, CEP112, RFX7, STAU2, KCNJ6, P4HA1, CRLF3, NAALADL2, NRXN2, BRINP3, ANKRD28, UBR5, GRK5, HERC3, NUDT22, NUP88, CYLD, XPA, PIK3C2A, HSP90AA1, TSPAN5, TLE5, RAPGEF5, COL21A1, TEAD1, SACK1E, EPB41, TMCC1, HSPA1A, RGN, FAM171B, INTS6, SNX3, DNAJA4, RSU1, CALN1, CEMIP, ATP2C1

Column: pnas.2300052120.sd04.xlsx-Interneu-GeneId
Caption: Dataset S04 (XLSX)  Click here for additional data file
Genes (139): CERS6, DYRK1A, CELF2, HSPA1B, SNAP23, HNRNPA2B1, DENND2A, MID1, BAG3, GNAL, FASN, PGP, CACYBP, TRIO, HSP90AA1, CCNG2, KLRD1, KCNJ6, DUSP10, TARBP1, LGR4, FXR1, SLC5A3, FBXL14, CELF5, DHDH, SCGN, TRPC1, DLGAP1, NEK11, PLEKHA6, HMGB1, FMR1, CRY1, DOCK4, OSBPL1A, ITFG1, MAPRE2, PLCG2, ELOVL5, MRPS6, MTUS2, GPBP1, POU2F2, ZNF185, ANK1, PRNP, DNAJB1, SETD5, OXR1, HSPH1, ARMCX5-GPRASP2, MOB4, FERMT3, ABHD3, DNAJB6, USPL1, ME1, DYNC2I1, MARCHF1, TMEM178A, CADM2, NPSR1, FAAH2, DIXDC1, TSHZ1, HSPA1A, KIF5C, HNRNPU, TENT4B, ANKRD11, SMARCA2, DNAJA4, RAB3IP, FAM135B, HSPA4L, BCAN, HIBCH, DECR1, ENOX1, NMNAT2, AGBL4, TMEM117, PTGES3, HSPE1, ZNF83, C17orf67, CALCOCO2, PDS5B, SEZ6L, CHORDC1, R3HDM1, SH3KBP1, EIF2B3, STIP1, CCT3, AHNAK, SNX31, TCP1, HSPD1, GPHRB, CNTN1, RIC8B, ADAM32, RRAD, NEBL, ST13, FKBP4, AGAP3, MYRFL, P4HA1, TPCN1, TRHDE, FGFR1, LINC02798, PNLDC1, CAP2, CACNA2D3, KLHL5, SPATA7, MAP2, HSPB1, HSPA6, SFMBT2, FRMD4A, NRG1, MIB1, IMMP2L, SESN3, IL15, NPL, GABBR2, DNAJA1, CWF19L2, BID, SLC38A1, ATP2C1, APP, DNM3
